Source: Rummagene, which extracts columns of genes from supplementary tables. Genes are given as human symbols even where the study used another organism, and not in the table's order.

Genes (13): NYX, ST6GALNAC4, KERA, PRELP, OMD, TSKU, OPTC, ECM2, LUM, PODNL1, BGN, ASPN, OGN
Column: ijms-22-10584.nxml--Class
Caption: Classes I–III are coded by canonical genes, whereas Classes IV and V are noncanonical (**Table 1**)  A comprehensive classification of SLRPsIBGNASPNECM2ECMXIILUMPRELPKERAOMDIIIOPTCOGNIVNYXTSKUVPODNL1

Paper: PMC8509074
